Paper: PMC11213501
Source: Rummagene, which extracts columns of genes from supplementary tables. Genes are given as human symbols even where the study used another organism, and not in the table's order.

Column: jci-134-179193-s122.xlsx-Fig1A-Probe_Name
Genes (23): IFI44 SIGLEC1 IRF7 MX1 HES4 ISG15 IFI6 IFI44L DDX60 LY6E FBXO39 CMPK2 OAS1 OTOF OASL HERC5 IFI27 LAMP3 RSAD2 SPATS2L IFIT1 IFIH1 EPSTI1

Column: jci-134-179193-s122.xlsx-Fig1B-Probe_Name
Genes (6): LTF DEFA4 CRISP3 CEACAM6 MMP8 LCN2
